Paper: PMC12289781
Gene lists read by software from the paper's tables and supplementary files (Rummagene). Names were converted to human gene symbols, whatever the organism studied; row order is not kept.

Column: 12035_2025_Article_4878.nxml-Table_2-Transcription_factor
Genes (5): NFE2L2, IRF8, JUNB, RUNX1, LMO2

Column: 12035_2025_4878_MOESM3_ESM.csv--Online_Resource_1
Genes (76): MAFK, TRIM33, IRF1, EBF1, SMC1A, RUNX1, JUNB, EBF2, CEBPD, STAT3, PBX1, NR1H3, CTCF, MAFB, RUNX2, CEBPB, TEAD4, HOXA9, LYL1, STAT1, ATF3, PAXIP1, IRF8, JUND, PAX5, RXRG, RAD21, RELA, ONECUT2, TAL1, GATA2, GRIP1, ELF4, SOX2, GATA3, ISL1, CEBPA, SPI1, STAT6, FOSL2, HDAC3, BATF, EP300, MYOG, IRF2, MYOD1, RUNX3, FOS, IRF4, NR3C1, ESR1, TLX1, SMC3, TCF3, GPS2, TCF7L1, DMC1, FOXA1, IRF3, NFATC1, CRTC2, MAF, NFE2L2, TEAD1, LMO2, STAT5B, JUN, GATA1, MEIS1, ELF5, PPARG, STAT5A, BRD9, BATF3, CEBPE, CREBBP
